Source: Rummagene, which extracts columns of genes from supplementary tables. Genes are given as human symbols even where the study used another organism, and not in the table's order.

Genes (7): MMP9, NLRP3, IL18, TLR2, TIMP1, TLR4, MMP2
Column: 12989_2023_Article_552.nxml--Gene
Caption: TRIzol® reagent (Sigma-Aldrich, St. Louis, MO, USA), and RT-qPCR was performed as described previously [**1**]  Primers used for RT-qPCRIL-1βIL-18NLRP3Caspase-1TLR2TLR4MMP-2MMP-9TIMP-1TIMP-2β-actin

Paper: PMC10621103
